Source: Rummagene, which extracts columns of genes from supplementary tables. Genes are given as human symbols even where the study used another organism, and not in the table's order.

Genes (6): C7, VTN, F12, PF4, C6, CFHR5
Column: ao6c04297_si_001.pdf-1-Unnamed_10

Genes (6): APOA2, APOA1, C4BPB, CLU, A1BG, APOA4
Column: ao6c04297_si_001.pdf-1-Unnamed_12

Paper: PMC13625134
